Gene lists read by software from the paper's tables and supplementary files (Rummagene). Names were converted to human gene symbols, whatever the organism studied; row order is not kept.

Genes (20): ARGFX CDX2 DLX5 GATA2 GATA3 GATA4 GATA6 GCM1 HAND1 HNF1B HNF4A KLF17 LBH NANOG OVOL1 POU5F1 PRDM14 PRDM16 SOX17 SOX2
Column: 12918_2018_Article_581.nxml--Gene
Caption: The CSV input for this example is available in the supplementary data (Additional file **1**)  Parameters used on example data setARGFXCDX2DLX5GATA2GATA3GATA4GATA6GCM1HAND1HNF1BHNF4AKLF17LBHNANOGOVOL1POU5F1PRDM14PRDM16SOX17SOX2

Paper: PMC5970485
